Gene lists read by software from the paper's tables and supplementary files (Rummagene). Names were converted to human gene symbols, whatever the organism studied; row order is not kept.

Genes (1780): MYG1, TSPAN5, SYMPK, UBXN2A, PPM1K, MTX3, PDP1, COG3, TADA2A, IFT25, RSPRY1, KANK3, FKBP5, AAMDC, TPCN2, SLC9A6, CPEB4, SRSF11, SEH1L, STAT3, ULK3, SRD5A1, RALA, MPHOSPH8, PPTC7, NAA50, RHOT2, NME4, SRXN1, QSOX2, HABP4, C6orf47, FBXL12, RNF139, OS9, RXYLT1, ENOX2, CYP20A1, IL13RA1, SMAD3, OLFML2B, SRP72, CWC27, VPS51, GFER, ADAR, TSEN2, TRIM26, RXRA, PDE7A, OTUD6B, STPG4, GPATCH8, CENPI, SMURF1, OGFOD1, LDHA, EXOC6B, PPP1R8, MED13, PLIN4, PMP2, MTCH2, TXNRD1, STAB1, SIL1, RBFOX2, DERL1, SRPRA, AFF4, TDRD10, KIAA0930, WIPI2, SPATA24, ATP6V1G1, ABITRAM, SLAIN2, CEACAM19, TBC1D31, RPS6KA5, SUOX, POLG, B3GNT9, DDX52, CHID1, PCNP, GDPD5, IQSEC1, PTRH2, RIMKLB, ACER3, TRMT61B, CIRBP, AARS1, AHNAK, LSG1, KLHL8, TSPAN15, ZBTB14, GAREM2, MYBPC2, MYO10, EXTL3, ALG5, ATP13A3, TESK2, WDR18, NEK4, SLC4A7, ANKS1A, TBC1D17, ST3GAL3, CFAP73, YAE1, MAST2, DLG1, KCNMA1, ARHGAP4, SLC44A1, ZNF514, ARHGAP40, ANK2, TAOK2, IL27, CEP97, CDK7, TRAK1, CBX2, CIDEA, MATN2, ROGDI, PLCG2, SKAP2, PPP6R3, LEAP2, ENTREP1, KLC2, PGGT1B, DYSF, DCUN1D3, SCAP, C1QL3, TSLIG3A, KIAA1143, ILF2, BRI3BP, MMACHC, SYNM, MCM6, MAN1A2, PPWD1, DCC, GLTP, PARP11, PXK, ESR2, NRG1, STOML1, IFNAR1, SSPN, MED16, SEC61A1, BBS9, PABPC1L, POLA1, SNAPIN, BMPR1A, AIRE, TUBG2, ZNF662, NUDT19, RAB40C, SPMIP6, EGFL7, ZCCHC2, TNNC2, ARHGAP23, NPAT, USP7, CTU2, TKT, FREY1, SYAP1, CRABP1, CREBRF, SCMH1, OIP5, SETD1B, ICA1, MTMR1, RPS7, PDRG1, DHX16, KDELR3, BBX, SLC25A37, INTS13, C3orf38, FXN, NRM, AP1AR, ZDHHC24, NAGS, DROSHA, LITAF, TRIP11, HMGN3, UBN1, CLASP2, HAPLN2, LAT, SLC37A2, FANCE, BYSL, AXL, SKI, TUBB4A, CRB2, CILK1, C5orf22, GLYR1, AP2A1, ST8SIA2, EDC3, NAV3, CORO1A, RNF213, LATS1, ANAPC5, MCOLN1, CCDC77, PPCDC, CLEC16A, CDSN, IMMT, PRDM2, KIFBP, TNKS, CENPL, ATAD2, HAPSTR1, CENPP, RFLNA, OXSM, PIP4K2A, CYP7B1, DDX54, BMP2, TET3, ARFGAP3, HECTD4, FAM107A, PGAP3, IQGAP1, NDRG3, GPATCH1, MED4, DTX4, CC2D2A, IFT122, HEATR5A, USP42, GPATCH11, CCDC167, JPH3, CNPY3, PNPLA6, CDK12, CIAO2B, NPTN, EML5, UBA2, FURIN, DHX29, GAN, FBXL5, PRKCG, ADAMTS7, HSP90B1, TSKU, ASPH, CNOT4, MINK1, TIMCC, NCLN, RNF39, B3GLCT, IDH3A, PDIA6, TGIF2, TOP6BL, DGAT2, LLPH, PCYOX1, CORO6, EIF4G2, ZFC3H1, PLK2, PIWIL4, PLEC, DNAJB5, NOXO1, SLC1A1, CMTM6, CYB5R2, SAT1, PFDN4, CNOT11, CAMKK2, ZYG11B, PDCL, GLRB, ENTREP3, PRP4K, C18orf54, MYBPC3, P2RY10, TCF12, HCST, LRRC40, RUNDC3A, SCD, HPCAL1, B4GALT6, CTDSPL, EAPP, CISD2, BRD4, YTHDF3, ERGIC2, RPGRIP1L, TSPAN3, PIWIL1, ZDHHC17, RALGAPB, NBN, TOP2A, SLC25A22, ARFGAP2, FBXL6, C20orf96, SLC25A36, VARS2, ZBTB40, CRYAB, TUBGCP2, PCDHGC5, SLC1A4, CARNS1, SLCO5A1, PRKD3, SRSF3, FCER2, MEX3C, MAP1S, TMTC3, CMIP, NSMCE1, DCTN5, TTL, APH1B, CBFB, TMEM229B, DLG5, ROCK2, SLC25A43, PRR5, H6PD, ANKRD12, PPP4C, DNAJB14, TERF2IP, SBF1, COMMD3, ADARB1, MOSPD2, ZNF318, PRELID2, MAP3K15, RPS23, PIEZO1, CHCHD4, TUBE1, RAD54B, TAF9B, ATP5PF, DBNL, CPVL, HAS2, SLC6A6, TSR3, PGAM5, DAGLB, HECTD3, DTNB, SNX32, RB1CC1, CIP2A, PTPRJ, GTF2B, STAT2, TMBIM1, PI4K2B, SSH1, FAM114A2, HPRT1, CLIP2, GATD1, SAMD4A, COL5A1, PTP4A2, ACAD10, CPNE3, ANGPTL6, TCF4, HNRNPLL, MGAT3, PPM1A, ZDHHC9, KDM2B, PANX1, FAM91A1, FAM168A, ABCA4, TIMP2, UBE2V1, PLIN2, CCNH, TM7SF2, SOCS6, KCNK7, CARS1, KLC3, BICD2, TBKBP1, BIRC6, CSE1L, CDKN1B, SLC51A, AQP7, DBN1, MTM1, KLF6, SNX15, RETREG1, SLC25A39, ZNF362, TRAPPC13, CD164, NDUFAF7, ZNF710, CYP27B1, BAIAP2, ADAM17, TOMM22, LUC7L, P2RX4, GAS2L3, CTNNAL1, RAP2B, RBL1, REXO2, GNL3, PRPF40A, LARP1, RAPGEF5, RMND5A, BGLAP, NR1H2, NUDT3, ENDOV, KLHL7, DYNLT2, TRAF7, DYNLL2, DIPK1B, STAU1, PCDH7, MRPL45, COMMD7, KDM1A, ZNF365, CASK, KCTD13, CDH18, WASL, FAM20A, SECISBP2L, PTGES3, TRA2A, OTUD7B, OARD1, SPSB1, SLC25A38, PMP22, SMARCAD1, HIPK1, PPP1R9B, TSPAN6, MGAT1, PHETA2, SUB1, BCAS2, RABL6, CA13, SLC6A17, PLEKHO1, ANKH, LIMD1, KCNK12, NFXL1, KLF7, PPIL1, FAM174B, KNL1, STARD5, PRDM16, SAR1A, PMPCA, FZD6, XPC, KLHDC2, ANK3, CTH, KIF1C, POLR2A, BRD3, PCDH9, LRRK2, CHTOP, SLTM, MINPP1, BCL9L, PTPN21, PKMYT1, LRRFIP2, TMEM9, TET1, DLGAP5, SF3B3, STIL, DCAF1, MARK1, METTL5, MPG, LHPP, GOT2, MPST, GLI2, URB1, RAB1A, RAB31, VPS13D, CIB1, IER2, ACTR10, TUBGCP6, EPCIP, YIPF2, C1GALT1, ECHDC2, AGK, PNKD, KYAT3, FAM177A1, GPR157, HAGH, ZMIZ2, CDH13, SRSF1, TEDC2, MEGF9, MAFF, SP4, ANGPTL1, ABCC1, ZEB2, BAZ2A, FAM53B, SCN2A, DEPDC1, BASP1, ZW10, CIAO2A, CDC37, TSPAN11, VPS33B, SUPT7L, PAQR4, TRABD, CGRRF1, SPTBN2, UBE2R2, RYBP, NCOA2, C9orf85, C8orf88, PLEKHA7, PPARGC1A, PDF, AOC3, P4HB, THUMPD2, KATNBL1, CERS2, NADK2, TBX2, POFUT2, EDNRB, B3GALT2, AVIL, SOS2, SLC26A8, LIMK1, SUN2, CNBP, TINF2, ARCN1, BICRAL, SPRTN, LSM1, GALNS, DYNLT1, SOX8, TENM3, ATL2, CDC34, TNFRSF9, ETFRF1, MICU3, MAP3K12, GMCL1, CHPT1, PMPCB, PPIE, ITGB5, CDCA5, DNAJC1, PRAM1, TEPSIN, DGCR2, PITPNA, TPRKB, MEF2D, ZCWPW1, NFKBIZ, PBLD, SERINC1, NACC1, H2AZ2, APMAP, MDC1, ADI1, GHR, GPR62, GFUS, SCHIP1, B4GALT4, KPNA2, AGO4, ZNF503, IMMP2L, AMMECR1, RBMS3, TANGO2, SH3KBP1, SRF, PSMD4, TMEM184B, FOXK2, GCLC, AEN, USP39, NPR3, SIRT7, TMX3, ZNF839, NCDN, MRPS31, APPBP2, NHERF2, COL15A1, RHBDF1, SYT12, CDIP1, GTPBP1, KBTBD3, LRIG1, IL5, DCUN1D5, GLG1, RPS15, LTBP1, SLC27A1, RIMS3, BBS4, MIER3, SUPT5H, ANKMY2, EPG5, OSBPL10, ZWILCH, TCF20, STX17, FAF1, ACSM4, UNC13A, MLLT10, TMPO, SOCS7, CAMSAP1, GPR35, UBA5, TIGD1, PLOD1, RPS4X, OTUB1, FARP2, KIAA0319L, ITM2B, CD58, AP3M1, STAT5B, SYNRG, PNMT, NRDC, RCC1L, TMEM18, RELN, ADGRL3, PTGES3L-AARSD1, SNPH, PLPBP, CYLD, HIPK2, PFAS, TIMMDC1, EHHADH, MTIF2, GAK, SOCS3, NECAB1, HSPA5, PIK3R5, FAAP20, SNTB2, KCNAB3, GTF2A1, GNMT, AHNAK2, CBX3, UNKL, ASF1B, ARID1A, PTP4A1, CFAP57, SDE2, ATXN2, DENND1A, RAB39B, UBE2H, SHROOM4, ABTB1, SFXN1, ANKRD28, CCDC25, F2R, HPS5, TMEM161B, PALB2, MEA1, SLC9A1, PPIP5K2, RTCA, DENND2A, HPF1, FAM149B1, VPS29, KGD4, CHMP6, ATG2B, HADHA, RIC1, FCHO2, DGCR8, ZC3H15, SPAST, MGAT5, SPMIP2, DSN1, FOXN2, GIGYF1, CDC27, SRSF5, ATP9B, STOML2, HNRNPH3, SERINC5, LRG1, CSRP2, RPS6KB2, ZCCHC9, LARP7, WDR45B, MYO9B, PLOD3, CLCN2, CDK6, IGSF11, MSRB1, PDE2A, COL9A2, ZFPL1, POLR1H, LMTK1, ATP8A1, FUT1, ZNF287, TMEM209, DOK4, UBE3A, GRN, VLDLR, TET2, SLC35B1, TOX4, ACSF3, BACE1, SPRED2, SLC25A30, SLC35B4, SNX30, TAF1B, FKBP3, PCLAF, SLC35A3, BAZ1B, UBE2I, DYNC1LI1, ATG101, CTIF, TTLL1, NLN, BPGM, STARD3NL, KPNA5, CCDC61, KCNH3, AP2B1, PARVA, CUX1, POLR1A, CBR4, CMTM5, CSNK1D, ANKS6, ATP10B, EBNA1BP2, FAM220A, MCTS1, PLA2G6, KIF17, MAPT, IFT57, COX20, PREP, ABRAXAS2, AACS, TRIM14, PTCD2, VARS1, TLR2, FOXN3, PDS5B, PURB, E2F5, TSG101, MRTFA, TARS1, RLIG1, LSM12, ZMYND11, TMEM88, PSMB7, SETD3, ANXA6, COBLL1, PRSS23, IL6R, CNTN3, NLGN3, SLC2A8, CSNK1E, HBEGF, CERT1, RNF2, CHRNB2, ABCG2, RASAL2, KIF2A, ZBTB44, TTLL9, RRAGB, PIGV, XRCC3, MACROH2A2, USP6NL, TTC33, PDGFC, SLC30A5, MARK3, ZNF189, CDC73, NDUFS3, UPRT, MSI1, NDUFS6, GALNT12, SMCR8, CHD7, PSMC3, EPHB3, SIKE1, HDAC4, CCDC14, OGDH, FOXO1, COG4, COPS2, UBE2T, NDUFS5, NKX3-1, TBC1D16, STK25, HM13, ATP2B1, ZNF746, RANBP10, MTDH, SLC33A1, AASDH, ZHX1, UBE2Z, ATF4, PJVK, SPG21, RIOK2, NEK2, SMARCC2, PCDHAC1, CDK20, ZC3H6, SNAP23, COQ9, CPSF2, COL11A2, NDUFB2, GIPC1, CRCP, PAIP1, PUF60, PLEKHA1, PLEKHM1, DGKZ, USPL1, KMT2D, MAML3, DUSP14, ETV3, CD2AP, ATAT1, SLC23A1, DGAT1, MTRFR, AGPAT2, PCYT1A, PDPR, CACNA2D1, SMARCD1, NEK6, SPCS3, CENPM, CCDC158, INPP4B, GALNT17, RANBP9, NDUFS1, IPO11, BOLA3, NASP, ARPC1A, CENPE, AHR, FSTL1, VPS13C, CNOT6, RPLP2, ARIH1, NDUFS2, EFTUD2, TCAP, SUPT20H, TSPAN31, RUFY2, SHLD1, DPH5, GPR146, SOX4, APPL1, PCNX2, RNF141, TCEA3, CDC14B, RPIA, RFXANK, NIN, CMC2, PAN2, NAV1, LPIN1, ITGA6, LRRTM2, MLEC, TWF1, ZNF652, LMO4, ERAP1, FNDC4, CAPZB, RMDN2, ARHGEF9, PTK6, TNK2, PLXNA1, PIGK, COPA, TRMT13, BCKDHB, NEK8, GRK5, SPIDR, DIP2B, AGMAT, FAM168B, UTP11, EIF5B, ZNF608, ULK4, ENDOD1, PCYOX1L, RBCK1, PPP5C, ERBB2, PES1, NANS, NAB2, ARHGEF10, CHD2, TIMM8B, YEATS4, RNPEPL1, PMEPA1, ARL8B, RBX1, PSMA6, VWA1, CEP83, AP4S1, SGSH, MMP16, SH2B1, MRM1, ORC1, STIM2, SCAMP5, VWA5A, TCF23, RHOBTB1, GNPDA2, GNRH1, APAF1, SPECC1, STK39, CDKN3, ATP1A1, GNB2, ZFP36, DENND3, GPN1, CRY2, BDH2, VIT, CCDC137, NDUFB5, TCAIM, TTPA, BORCS8, P2RY1, CYB5R3, SLC16A1, ADCY9, ARHGAP5, MFSD12, STK31, TMEM65, NEO1, MICAL1, CCNB2, IGLON5, CHST7, NCAPG2, SLC25A18, CARM1, NUDT8, RCBTB2, TPI1, TSPAN9, POLDIP3, EML4, UBFD1, EIF2S1, ZNF512, HNRNPA2B1, DIDO1, CDH8, GARRE1, LIMA1, ASAP2, ZFTRAF1, PCBP2, TBC1D8B, CNTF, KCNK1, APIP, INPP4A, ZKSCAN5, VASP, NOL12, MAN2A2, CGGBP1, SLIT2, C6orf62, ZBTB48, VIRMA, SNRNP27, USP47, ERLIN2, JAKMIP3, KLHL18, UBXN4, AKAP11, DEDD, ZNF148, IL34, STX8, EMC1, SENP5, RAB5A, SERINC3, RALGAPA1, NAV2, TAF5L, EML2, SMARCA4, GSDMC, PHF12, TUBA1A, RHOBTB2, DCP1A, CACNA1C, DIMT1, SLC35F5, AKAP8L, PSMD10, SLC35E2B, ARMC8, CORO1C, TULP2, ZNF654, MYL12B, PIAS2, CRLF1, NIPAL3, RPN1, FOXP4, PINLYP, MPHOSPH9, PKDCC, SETD9, SF1, AIDA, PCYT2, SETD7, PDCD10, OSBPL6, RRP7A, FLT3LG, SEC14L5, PGD, MT-ND6, LONRF3, SEMA4D, CHRNA3, MRPL16, NFYC, TMEM59, VPS8, CDH19, JOSD1, SRGAP1, YBX1, TASOR2, PPP1R1B, CCNB1, TBCK, GRIA2, ADAMTS9, LRCH2, BCL7A, CEPT1, BLTP2, NRF1, GDF10, DNA2, BAZ1A, ZMPSTE24, RNF10, FAM217A, SIT1, SETD2, TTC21B, CPSF1, ZNF135, HNRNPR, TIAM1, TRAF6, TMEM87A, GNG12, ERMP1, DHDDS, SPAG9, SLC60A2, CPSF6, CCDC106, TJAP1, RUNX1, NR3C1, NEDD9, GLOD4, PIGB, MAN1A1, SASH1, PPP3CA, MTCL1, SLC27A4, ZFHX3, BZW1, RFX3, STAG1, FNDC3A, TNRC18, BUB1, COA4, EIF3A, BMP2K, PYCR3, NUP50, SAMM50, KLHDC4, PHLDB1, ARPC5, SLC1A7, PSMA5, COPS7A, RCBTB1, GXYLT2, NSDHL, DCTN2, VCP, PIM1, LYSMD4, CCDC88A, ADIPOR2, MPI, AGPAT5, HNRNPA1, PARP12, MRPS22, SH2D2A, CCNT2, BMS1, CZIB, RFX5, SPSB3, PDGFA, ASPSCR1, GKAP1, RYK, SDR42E1, TPBG, CAB39L, RAB11FIP3, HMOX2, IGBP1, SLC35D2, YBX2, ZNF451, LAMTOR1, SOX13, RMC1, MLST8, ERBIN, ARGLU1, HNRNPM, COL28A1, TUBB, UBE2Q1, DPP8, MAPK15, MAZ, MCM3, GLRX, COX7A2L, MRPS18B, TRMT10B, TBC1D20, MKI67, MAP2K3, DPEP1, GDF1, IWS1, TAB1, PUM1, CAPN1, STOX2, DICER1, KIAA0513, DNM1L, GRB10, LDLRAD3, BAK1, ATP6V0B, SACM1L, PAXBP1, ETHE1, ANXA4, OLIG1, MAT2B, PRELID3A, DDB1, SLC35D1, IL4R, TIE1, ZNF775, AP1S1, HK1, PBX3, TNFRSF21, CPSF4, SMAD4, GNA13, SGK1, SCAPER, TEAD4, DHCR24, BCL2L1, SLC43A3, TYK2, FRYL, RELT, NLGN2, RCOR3, BCHE, CDK1, HP1BP3, PINK1, ZCRB1, MRPL36, HTR1E, DDRGK1, NDUFB4, YAF2, ACTR3, KAT2B, VANGL1, DDX21, S100A1, PIGO, WSCD2, TNS2, AMPD2, YRDC, SLC22A5, MRPS23, MKNK2, PDLIM4, HHIPL1, NSA2, TMEM64, CCKBR, SPIRE2, CAMSAP2, SLAIN1, PDAP1, CHMP2B, TEX15, IDH2, TSPAN13, EEFSEC, TNFRSF19, SLC7A5, TPGS2, PACSIN2, NCAPH2, SLC71A1, STAMBP, MB21D2, AMBRA1, PRIMA1, SPTY2D1, ETV1, WIPF3, RAB11FIP1, GLYCTK, BCCIP, STRN3, GTF2I, PYM1, FSD1L, PPP1CB, TMEM181, BTG2, ATP5F1B, RCC1, PRKG1, CYTH1, PEX6, RPL24, GFOD1, DNTTIP1, BEST4, KLHL3, ZBTB9, PPL, SPRING1, WIPI1, LIM2, SPCS2, TMEM74, BLMH, ORC3, RANGAP1, PDCD6IP, ME2, DNAJC18, RPL7L1, TMEM109, SPOCD1, NSUN4, UNC13B, HSPA4, FLNA, LRRCC1, HDDC3, TSFM, SPG11, FUT8, PDZD4, CDV3, TIGD5, ABCB8, FZD2, SCN9A, CAVIN1, PRXL2A, SOCS2, RECQL4, CHSY1, PARVB, NRIP1, MYRIP, ANAPC13, PTPN12, SOX10, CCAR1, PYGO1, FAM76B, TGFBR2, ACTR6, WSB1, TXNL1, GOLGA3, IL7R, ADCY2, SSR1, STAG3, EEF1D, UBR2, GDPD3, ACVR2A, CALM1, XPO4, PPP2R5D, EDEM3, CYBRD1, NR4A3, CAND1, MED20, PIM3, SRRT, RAB12, SNRNP25, EHMT2, RBM17, GNS, PRUNE2, C11orf24, ITGAV, CHRNB4, ULK1, RNPS1, IGF2BP2, PNISR, RBPJ, CCDC62, SLA2, TTI2, COL5A3, CHKA, SLC16A3, SNRPE, ZNF696, RCCD1, RELA, TBC1D15, GAS2L2, COL4A2, NIFK, GUSB, IGSF8, SART3, DNAJC7, KCTD9, FAS, ZNF575, NPRL3, GSK3B, SREK1, NHLRC3, TMEM63B, RIDA, MYH11, CARD19, ITPKB, TFAP4, SHC4, EFEMP1, LDAF1, PANK1, S100A13, C2CD3, ATOSB, BRINP1, INTS3, FN1, TMCO4, CAPN15, SDS, GIT1, ST8SIA6, ZFHX4, TIMM9, INTS2, DSE, RBL2, MAP4, ATG13, NRTN, MAT1A, SPTBN1, PDGFB, CEMIP2, LRRC32, ZNF184, LARS2, ACIN1, MYL1, ITGB8, SYPL1, TMEM167A, DDX50, SLC27A3, TIMM17B, TMED2, MICAL3, DYRK2, KANSL3, POP7, ITPRID2, IFNGR1, MS4A15, MEIS1, GCAT, CBX7, NECTIN3, NAT10, IGFBPL1, SETDB1, DDOST, FRMD8, ITGB1, MYO6, POP1, TTC36, ILF3, CCDC82, AASDHPPT, PLS3, TMEM201, MAP3K11, ANAPC16, ASXL2, ARNT, CDIPT, TUBD1, ARHGEF28, SMG7, MCAT, DOCK5, KLHL24, PIN1, BORCS5, BRD2, TIA1, LCORL, TMEM150A, TNXB, TRIM39-RPP21, TPX2, RAB11B, CMPK1, HDHD2, CHD9, CCND1, DIP2A, PPP1R11, STARD3, RIPK1, GNAQ, IDUA, AGRN, HDAC5, MTA1, ROPN1L, PSMA3, AFG2A, USP40, TRIM45, RTN3, ZBTB46, WHRN, GGH, MAGI1, PRSS33, SIK2, TRIM2, ETNK2, NDUFV1, NFU1, VPS72, CLASP1, SNX11, EGFR, NEURL1B, SHPRH, WDR43, PRKD2, KLHL29, CYP1B1, TMEM245, SV2C, TELO2, TMOD4, PRR5L, FBXO45, ORMDL3, CORO1B, MRPS35, SETDB2, GNAZ, BCAT1, PPFIA1, GPR68, RANBP2, ANKRD13C, LRRC75A, RPL27A, LRRC8E, TNRC6A, TNPO1, FAABTP, UBXN7, CCDC39, COLGALT1, SGPL1, SYT6, CMC1, ANXA7, SNX5, TBC1D7, SREBF2, SDC2, BCLAF3, HIVEP1, ARL2BP, NAA30, MATR3, RETSAT, SLC6A8, KDM4B, CLN8, TNRC6C, XRCC1, FZR1, SPEF2, SLC30A7, SNAP25, UPK3A, SAMD8, PPT1, CRTC2, EMP2, RSF1, ANKRD11, CDC37L1, PER3, EIF2B5, EXOG, TNS3, CBX5, ATRX, DYRK1A, FTO, SLC7A6, YPEL2, ESCO1, HDAC7, FBXL4, AGGF1, CDKN2C, CADM1, MTCP1, DBR1, PARP9, AP5S1, TFEB, SF3B4, ZCCHC24, GUK1, ITPR1, BMERB1, PTGFRN, ANKFY1, KHDRBS1, FYCO1, CTHRC1, EXOSC8, HSD17B14, PPP4R3B, NGFR, TNN, OSBPL5, PSMB4, PLEKHJ1, IKZF4, SLC39A13, UXS1, N4BP2L2, PLEKHF2, SEMA3C
Column: mmc5.xlsx-T3-Unnamed_14
Caption: for activating mutations in expressed devil orthologous genes of the involved pathways (Figures S1G–S1I; **Table S4**)  Table S4. Variant Calling Analysis, Related to Figure 1

Genes (1999): EML5, KCNA1, TULP2, PMEPA1, YTHDF3, PPIP5K1, GATB, IDH3A, FANCD2, NT5C2, AP1S1, KLHL29, RPL7L1, DIAPH1, PPIE, RUNDC3A, SLC10A5, PDPR, BRI3BP, TASOR2, CENPI, TRMT61B, SREBF1, TDRKH, TEDC2, BCAS3, HIVEP1, ZNF839, DSN1, HAUS8, PRUNE2, INTS13, LONRF3, SERINC1, NET1, AHNAK, RPL24, DCTN2, SMAD6, TDRD10, NDRG3, C2CD3, BCHE, OTUD7A, PROCR, MAFF, ZNF524, DPM1, EBF4, HDAC7, ZEB2, CCDC77, ZBTB10, HP1BP3, TMBIM1, SCD, USPL1, PHF13, POLR3E, PINLYP, NCLN, MYBPC2, SLC2A8, SEC24D, NSD3, PSIP1, FBXW7, ATAD2, PUS1, SCAND1, LDAF1, FBXL5, ME2, GFUS, CBL, AZIN1, SON, STAB1, ULK1, LHFPL2, PPP5C, MPHOSPH9, SENP2, PDS5B, NME4, MYH10, CARD19, POP1, LDLRAD3, FSTL1, CANX, ATP6V1G1, ATP13A1, IGF2BP2, LRRC40, STIM2, GDNF, GAS7, SEC14L5, SNX30, ZNF326, WDR41, RSPRY1, SSR3, C11orf24, THBS4, UBE2O, MTRFR, WAPL, FLT4, ADI1, SDS, SOS2, N4BP2L2, PCNX2, DCX, HEATR6, SPOCD1, RNF139, RPL10A, KDELR3, WDR45B, B4GALT6, LARS1, TSR3, ITGA6, ZBTB40, ZNF609, SH2D2A, ANKRD13C, BTBD2, CENPF, MYO9B, EIF3G, EML2, CEP83, CAVIN1, MEMO1, TRIM39-RPP21, MGAT2, LAMB1, DCTN5, PLXNA1, STAP1, FYN, NAGS, KLF3, GRK5, ZC3H15, UNKL, EPG5, PNLDC1, SMARCA4, INTS2, PIGX, ZNF451, E2F5, AP5Z1, PDIA5, RRP15, LGMN, NAA30, ATAT1, PEX6, MRTFA, PSMG3, RPL27A, SLC51A, PSMD4, BRD2, GSN, DEPTOR, RAB11FIP3, RNF213, CYP1B1, SLAIN2, SAR1B, PSMD14, RRP7A, CAMSAP2, SHROOM4, RPLP2, RBM26, FBXO3, TYW5, NSUN4, EXOC6B, SF1, MED16, PIM3, DNAJB14, PGBDF, PPP1R1B, FNDC1, SCAF4, RFX3, DNAJC24, LZTR1, PPP6R3, PDGFC, COL28A1, FAAH, SMC1B, BMP2, TBKBP1, HADHA, PSMC3, DENND4B, INPP4B, MT-ND6, KPNA2, ATOSA, MMP24, STK11IP, KANSL3, PYM1, HNRNPA3, PDRG1, CHD7, PRKD3, EAPP, EHHADH, TOP1MT, SLC25A39, PIWIL4, FAAP20, ULK3, UNC13B, HLF, DBNL, SSPN, RIPOR2, NDUFV1, TEAD4, TADA2B, GPATCH2L, NBN, GRN, MYRIP, GPR137, APPBP2, RRAGB, CAVIN2, POLDIP3, PRDM16, BRCA2, SNRNP25, ITPR1, OXSM, TJP3, NPC1, SCPEP1, LRRC8B, CRCP, DEF6, TNRC6A, ACSF3, ITM2B, LRRFIP1, AFTPH, MFAP3, IWS1, SYNRG, ZCCHC9, C8orf88, ZBTB14, XRCC3, PIM1, ST8SIA2, CCAR1, SORL1, ATG101, TIMM8B, SHC4, RWDD2A, MRPL45, KPNA5, PURB, EFTUD2, SCHIP1, RSF1, ANK2, FREY1, PPP4R3A, MAN1A2, GLYR1, STAMBP, S100A14, RIC1, PSMD12, DCAKD, CYB5R3, NR1D2, ROCK2, GRB10, TNK2, CDH11, NFYC, NEO1, APOBR, MFSD6, TERF2IP, WIPI1, PRRT1, CMC2, GKAP1, UCHL3, SCN9A, CYB5D1, CIRBP, SSBP3, SRPRA, KCNK7, LCMT1, POLR1H, ACTR3, VCP, KLF6, FGFR1OP2, SIRT7, TXNIP, MYO1E, CLPB, HS6ST1, ITPRID2, C1orf174, PXDNL, STRBP, OTUB1, SLC46A3, C6orf47, CDKL3, RNPEPL1, PARVB, PDP1, PDE7A, CDK17, NPRL3, MAP4, CDKN3, ZBTB9, MRPS22, NCKAP5L, MAT2B, GCLC, DPEP1, SMARCAD1, DHCR7, SP4, EPHB3, DNAJC18, EIF3L, VASP, SLF2, KIF9, RUNX2, TMEM192, DCUN1D5, SECISBP2L, SUPT6H, SF3B3, DENND2B, MKKS, AGGF1, EMP2, SRRT, KIF23, HARS1, CCNF, PLIN2, LRBA, PPL, TBC1D8B, CHTOP, CPD, TMEM245, PRSS23, KIF1C, SOX4, PPM1H, ANGPTL6, EFEMP1, SDF2, HMOX2, SEH1L, WARS2, FZD6, TKT, FAM91A1, JPH3, SLC35D1, ACTB, SH2B1, MRPL49, PCLAF, SEMA3C, MEIS1, COG4, FER, ATXN2, TRIM2, CCAR2, UBR5, TET1, TEN1, MICAL1, TRAPPC13, JOSD1, MRPS18B, STARD5, CMPK1, BICRAL, DNA2, HK1, SH3PXD2A, ZMPSTE24, SOX5, TSEN2, TSPAN12, SDE2, RAB39B, CPSF1, SLAIN1, C5orf63, PPP4R3B, RAB40C, RPL35A, EIF3M, EGFLAM, SRSF11, GPR157, DYNLL2, CFAP57, KCTD9, TMEM92, SLC6A6, PTPN21, TFAP2A, PMP22, ZWILCH, CCDC39, TMEM167A, ESYT2, SNX29, MTRF1, DGAT1, AP2A1, TCAP, TTPA, SNX5, TBC1D20, MAGI1, PINK1, PDCL, APPL1, GLMN, TUBG2, PYCR3, PAIP2, GNPDA1, IL27, PKN1, USP7, STK24, NRG1, ARHGEF28, HGS, TMEM74, GUK1, HPS5, PIN1, ZNF189, PNPLA6, LTBP1, MRPL16, CDC14B, PTP4A2, TTC39B, GSTCD, ZFP36, BLOC1S4, ERC1, NUFIP1, CWF19L1, ZNF541, SLC7A1, EIF4G3, ADAR, LEPROT, CGGBP1, BTG2, SBF2, UBE2I, FCHO2, ASPH, STAU1, CYLD, MCAT, STOML2, INPP4A, EDEM3, UBR2, PHETA2, SLC39A4, WWP2, QSOX2, SLC16A3, NFKBIZ, ARFIP2, REXO2, FAM149B1, ZNF775, NAT10, CYB5R2, PLEKHM1, COL5A3, GPATCH11, G3BP2, TBC1D31, CDH19, CHD6, DAZAP1, GCAT, ZNF668, ORC4, ASB16, SPMIP6, MFSD8, PTPRZ1, BYSL, SRSF5, RCBTB1, BUB1B, KANK3, SLC23A1, NFU1, CIB4, SEMA7A, NIPAL3, YLPM1, GRM4, GAREM2, SLC26A8, OBI1, ARPC4, C5orf22, WIPI2, ADD3, ZNF425, EIF2AK1, PCDHAC1, ZNF292, TXNDC15, SPACA9, FTO, MDC1, FUT8, MRC2, TELO2, TIAM1, LSM1, CACNA2D1, EGFL7, NEK4, TBC1D9B, UBA2, GIGYF1, CDKN2C, CDC73, PSMB7, ITGB5, GNB5, OSBPL6, RBPJ, FNBP1, TMEM150A, NPR3, CARM1, SLC30A9, STARD3, CEPT1, EIF2S1, TIGD1, CLN5, PAPPA, MMP14, GOT2, GAL3ST4, PLIN1, RYBP, CDCA4, LARS2, ARHGAP10, PPFIA4, CPNE3, SMPDL3A, SERPINB7, ITGAV, GAB1, FZR1, SNRPD2, INPP1, CORO1C, HMBOX1, DMAC2L, SUOX, DIP2C, TAOK3, NOP16, TAF1B, GTPBP1, FKBP6, RCOR3, ASXL2, KGD4, TRAK1, DEDD, LIMD1, ABRAXAS2, NELFCD, HBEGF, SLC7A7, PXMP2, CHORDC1, CTTN, HNRNPH3, MMP15, ORC3, HTR1E, SLC30A5, P2RY2, PKDCC, PARP9, CLEC16A, PDZD4, RPL11, PRKCZ, NDUFB5, ZNF514, SF3A3, CDC42BPA, GLDN, ZNF774, PRELID3A, AAAS, HADH, CCL27, ENPP2, ABITRAM, ARFGAP2, FAM168A, EIF2B5, CPEB4, THAP3, COQ9, DUSP26, RAB12, MED4, GDPD3, OTUD6B, RIMKLB, RHBDF1, PPM1K, ERBIN, TBL1XR1, TMEM117, ANKRD46, HDAC5, HDAC6, PSMB4, SAMM50, ADK, PLCH2, ASCC1, SHANK2, RBMS3, MED21, PKD1, CSNK1E, FBXL12, SIK1, APPL2, PIEZO1, COPA, PDIA3, CLN8, NUDT19, NDUFS6, NAB2, FOXO1, ATG2B, NR2F2, ENSA, DEPDC4, WDR43, AHR, S100A6, MASTL, PBX3, AGPS, SPG11, IGSF8, BLMH, MPRIP, HEXIM2, SYNPO, GATA1, JMY, NRF1, NRDC, IRAK4, ACAD10, GXYLT2, CAV2, SOCS7, CXorf38, RETREG1, ARF3, DNAH10, MTCL1, STK25, IDH2, NAP1L4, CARNS1, MAML1, RASSF3, BAZ1B, CRYAB, PGM2L1, APIP, LRRCC1, MGAT5, C1QL3, ANXA7, LRRC8E, SNAP25, EEFSEC, GTF2A1L, CPSF6, LHFPL4, DGCR2, VPS13C, KLHL3, MEAF6, IGSF9, LGALS2, MCM4, YPEL2, TMEM70, BECN1, FOXN3, PFDN4, HECTD4, RRP8, TYK2, TMED2, KLHDC2, AEN, JAG1, IL34, SS18, KCNMA1, URB1, ENTREP1, CHMP1B, KIAA1586, PTPN12, DGKZ, UBXN2A, CHD2, PTBP2, LUC7L, SQSTM1, TASP1, AKAP8L, TCF12, CTDSPL, SLC25A38, ME3, RNGTT, SETD7, CAPN1, SLC25A37, GRPEL2, SIKE1, MET, TSR1, DYSF, CLN6, NLN, MAN1A1, GFER, HNRNPR, RACK1, TUBD1, ARFGAP3, TMTC3, IFT25, KLHL18, PNISR, DDX5, GIN1, LMTK1, CERS2, MAP4K4, SLC39A13, RECQL5, RAPGEF5, PCNP, ZNF483, PPIG, TMEM170B, MSRB1, ANK3, MAFB, NONO, CLASP2, COMMD7, S100A1, PRKG1, NECAB1, PLOD3, PDCD6IP, HPRT1, DPP8, NHSL1, UBE2H, RPS6KA5, STARD3NL, PTS, PKMYT1, CAPN15, DHCR24, ANGPTL4, TMEM229B, ATP5F1B, TXNDC9, RPLP1, GALNT17, MGAT1, RNF216, PPP2R2D, ST8SIA4, SOX13, FARP2, ARNT, MYOZ3, RNF39, SPATA24, DYNC1I2, CCDC82, MED12, GLS, CEP41, DDX21, MYPOP, ATP5MJ, TRMT13, MTCH2, ANAPC5, DRP2, RAP2B, CSNK2B, TMEM59, ABHD12, PDE6D, NDST1, DZIP1, PER3, KLHDC4, DHX40, CEMIP2, PPP2R5D, EXOG, LHPP, PABPC1L, SPART, RPS6KB2, ARL8B, BCAT1, RELT, RPS6KA6, SPHK1, UBTF, RSL24D1, ERCC8, TCTN1, UBE2C, KLF7, ANXA6, CREBRF, SLC1A1, NEDD9, MAN2A2, TIMM9, ITPRIP, ARVCF, DIPK1B, CCDC171, SACM1L, MYL12B, ARL14EP, USP42, ACVR2A, CRB2, ZDHHC16, NFYB, DIP2B, RTCA, CPNE1, CISD2, BCCIP, IFT122, POLR1E, YAF2, NDP, COL5A1, DERL1, VSIG10, RPL18, HABP4, CA13, VWA1, MLST8, FOXN2, HNRNPA2B1, EIF6, ETFRF1, ACTR6, TRIM3, PI4K2B, VPS72, SLC38A10, GNRH1, CNPY3, FKBP3, FASN, SUCLA2, BCLAF3, GMEB2, CDK20, STK39, PHF20, LMNA, GIT1, CBX3, TMEM151A, KMT2E, SEC61A1, PRPSAP1, ANXA11, TBC1D30, BCAS1, XPO4, EPCIP, THUMPD2, UBA5, RP9, SETDB1, GPATCH1, RAB8B, SLMAP, METRN, KLHL7, GFOD1, RALA, CDK7, SRGAP1, SHPRH, TET3, OPA1, MTA1, RFX5, CLK1, FCER2, TGIF2, DELE1, BCL7A, HIPK1, ARCN1, GARRE1, TSPAN15, CCDC25, ADAMTS7, LYST, DAB1, TUBGCP6, GOT1, SRC, SPSB1, DGLUCY, NRCAM, AASDH, CDC7, TOP6BL, SMYD4, RFC5, NDUFB11, ARPC5, SLC71A1, SRSF6, KIAA0513, GTF2I, MTM1, SATB1, TXNL1, CPVL, EBNA1BP2, SNRPF, SLC35A3, MINPP1, TSPAN13, FMNL1, DOCK5, EXOSC2, PDCD10, PPP1R3F, USP47, TRIM66, ARFGAP1, BBS4, TMEM64, TGFB2, CCDC62, CGRRF1, PPP1CC, SASH1, ROPN1L, NUP50, NEK2, DNAJC7, BBX, PCBP3, AAMDC, CLIP4, VANGL1, BMERB1, UBE2Q1, VPS51, FANCE, ITGB8, MEF2D, MED13, CBFB, MED14, CD164, NKX3-1, MXI1, FZD2, IQSEC1, CHD9, TRIM45, CORO6, PTCD2, COX7A2L, CTBP1, FRMD8, SLC45A4, PLEKHA1, SYPL1, ACO1, TTI2, CASP9, SPOPL, LIMA1, SMARCE1, TOP3B, CSDE1, TPGS2, SIT1, OS9, SLA2, RRAS2, PPIL1, LAMA3, CCDC15, BCAR3, CCDC167, RAPH1, PIGB, RAB28, TMCO4, DDOST, FLT3LG, BCAS2, HAS2, NUP98, MB21D2, IGBP1, SPRED2, RFLNA, FERRY3, TNNC2, TBC1D1, ATG13, COG3, TUBA1A, NOL12, ARRDC4, ATP10D, DGAT2, SPRTN, YEATS2, GPR68, IARS2, CDIP1, SDC2, DCP1A, TBC1D15, GPR37L1, UBXN6, IGSF11, GCN1, ITPKB, BUB1, VARS1, CSRP2, TRIM26, FRAT2, SLC16A6, TRAPPC10, MARK1, BMPR1A, KLHL23, ARGLU1, DDRGK1, CHCHD4, C3orf38, SOCS2, CYBRD1, EXOSC8, RSPH9, WSCD2, ASNSD1, OAF, CNOT6, BAIAP2, RIMS3, AGFG1, RAB27B, SSH1, EDNRB, RIOK2, MSANTD4, JAK1, VWA5A, NDUFAF7, ANO5, NAB1, ENDOV, STX7, PEX5L, TSPAN3, FSTL3, ENTREP3, POLA1, PTPRJ, TEX14, FAM20A, TNRC18, SPATC1, TIMP2, TRUB1, ZNF148, CNTF, LEAP2, PITPNA, TCF20, SETD5, KPNA6, MAT1A, ZNF706, NDUFV3, SPCS3, TAOK2, HIPK2, DNAJC3, PIWIL2, ARHGAP26, NDUFS1, SUPT20H, RBM23, RPL34, TUT4, CFAP97, FNDC3A, LRRC75A, NSA2, SH3TC2, QSER1, TMEM168, FBXL3, NIFK, DENND2A, TAB1, PACSIN2, PCDH9, PSMA3, MPZL2, NIN, DZANK1, VASH1, CORO1B, ACAP1, ATP5F1C, AP4S1, ZNF598, LRRC32, MXD4, ZFHX3, INTS7, RHOBTB1, RIDA, SLITRK5, MRPL36, SLC27A3, FAABTP, EIF4G2, PTP4A1, PRIMA1, MAZ, APAF1, TRPS1, DUSP14, SLC25A19, GNMT, FXN, HAGH, VLDLR, TAFA3, P4HB, FAM184A, RANGAP1, TMEM63B, CBX7, AKAP11, SLC25A18, SEC31A, STAT5B, PANX1, ZFTRAF1, STOX2, IL13RA1, HSPA5, RFXANK, WHRN, PIWIL1, TIA1, ITGAL, PTEN, GSK3B, STAT2, IFNGR1, SPECC1, ELK3, RAD54B, KIF22, PSMC6, CENPP, ARID5B, USP39, CDC37, USP37, HSPA4, FAS, STIL, EPB41L1, B3GALT2, PIP4K2A, MTMR14, FASTKD2, THSD7A, KIF2A, PDE2A, RETSAT, TMPO, FUT1, CNNM2, POLK, SMAD4, APH1B, SNTB2, PLCG2, COL9A2, CTIF, TMEM161B, PIP4K2C, SLC27A1, ATP1A1, CRYBG3, RASGEF1C, NSMCE1, NFATC2, CERT1, DBR1, TAF13, BRD4, EXOC5, FBXW8, GOLGA3, MPST, TOX4, CHN2, MLLT10, TMEM18, OARD1, RAB11B, DOK4, ATL2, CDK1, SDHC, SLC35E2B, RCBTB2, ANO1, ABCC1, RBL2, DUSP22, KPNB1, FSD1L, FUT4, CMTM6, TCF7, CDH13, S100A13, ZCRB1, SUB1, CDK6, CPSF4, POR, E2F7, DYRK2, APMAP, LIMK2, PHF20L1, SLC44A1, DENND5B, BMS1, CNOT4, PEX10, SRM, VPS8, TBCK, VCPKMT, CS, GIPC1, DEPDC1, BAZ2A, SRD5A1, NUP107, KIAA0930, ERMP1, TBK1, GRB2, TRIM14, AIRE, CFAP54, ABHD10, SYTL3, DAGLB, PDE4B, MYO5A, MYO10, PMP2, SAT1, NPTN, OGFOD1, GMPPA, USP27X, STRN3, UBN1, POLR1A, ELP5, MRPS9, YAE1, TTC36, INTS3, RPGRIP1L, SRXN1, UPK3A, FKBP5, TMEM126B, NAV3, TRABD, PIKFYVE, ULK2, STAT3, ADARB1, TECTA, PGD, RIPK1, SUN2, TEAD1, FYRD1, RFWD3, UBE3A, AP3M1, CHRNB2, DTNB, PTCH1, GNAL, FRYL, PRPF40A, PFAS, MCOLN1, RPS12, SPSB3, RNF141, PYGO1, PDIA6, DDX1, POP7, NFKBID, NAV1, PARP11, EEF1D, GAN, SLC39A9, TBP, CTH, ZNF512, EGR3, ENOX2, NABP1, CAST, ATP13A3, ATE1, N4BP2, EFHD2, MACROH2A1, ADGRG4, SLC43A3, CTHRC1, DNAJC19, FAM168B, SRF, CHD1L, NHERF2, NUP54, NCAPG2, PLS3, CCNA2, UBE2D2, CSE1L, PAN2, IGLON5, NUDT21, MCM3, NAA50, TMEM198, TSFM, SLC39A11, VIRMA, NANS, RHOBTB3, ZDHHC17, CLDN9, DENND6B, SREK1, BBS10, SERINC3, C3orf70, PRRC2A, RIF1, ATOSB, GALNS, DIPK1A, GAR1, NUP43, LRIG1, RBCK1, CUX1, SERPINE3, LRRC39, PRP4K, SNRNP48, ARPC1A, RXYLT1, TFEB, GNA11, BOLA3, RPRD1B, IL5, COL15A1, GNPNAT1, PLEKHA7, TSG101, CDV3, STARD13, CRADD, SECISBP2, MAP3K1, MORN4, EIF3A, RANBP9, RAB11FIP1, ARID1A, AVIL, CORO1A, NUDT22, MAP3K15, TSPAN9, PGAP3, RMND5A, CNOT11, RAB1A, SUPT7L, SLC7A5, NDUFS3, TIMM17B, SRP72, ADGRA3, MKRN2OS, PRKCI, JARID2, BCKDHB, TANGO2, BPGM, PDS5A, GPCPD1, MRPL27, RAB3GAP1, SLC36A3, CHID1, GGCT, GNA13, SGPL1, PES1, PLLP, CLIP2, TBX2, LSG1, AP5B1, FYCO1, RCN1, SPTBN2, SLC37A3, TAF1D, DENND1A, LARP1, EPHX4, NCOR2, REEP5, CEP104, PSMA6, TLR2, ZNF366, RHOT2, CHMP2B, PALB2, PHYKPL, SKAP2, TBC1D16, LIN37, STX17, OXR1, TAF11, PPP1R7, MAST2, HDAC4, MEI1, HSD17B14, LRCH2, SAMD4A, PARVA, PIK3CA, LDHA, ARHGEF10, TCF4, CCNB1, PRKRA, CCDC14, MCM6, NLGN3, SOX10, RNPS1, ENPP4, PPP2R2B, SLCO6A1, YBX1, CCNT2, PTGES3, CLASP1, PSMB2, COMMD3, SDK2, YWHAZ, ILF2, PHLDB1, WDR12, GLRX, METTL5, CBX2, SIK3, CYP20A1, ULK4, GALNT12, CEP164, CENPE, UTRN, ABHD6, ACVR2B, LRRFIP2, C1GALT1, CRTC2, CCND1, RLIG1, DHX16, DLG5, NLGN2, LATS1, TAF9B, ARHGEF9, TRAF6, RMDN2, DERA, TCF23, SYNM, AKAP13, TTC21B, NSDHL, CIT, TENT4A, ELF2, KANK4, COPS7A, FEN1, BCL9L, TNPO1, NADK2, ZCCHC24, AZI2, TSPAN5, NOP58, CENPC, RFX1, MEA1, SHLD1, BORCS8, IL17RB, CNTNAP5, ABCA4, MYBPC3, CLDN19, ANKFY1, LARP7, TCERG1, KIFBP, ALDH4A1, CBARP, SPAG9, SASS6, ZHX1, TNKS, TBC1D7, NUP210L, TARS1, PLA2G6, SLC6A17, DYNC1H1, SNX14, ADIPOR2, MORC3, SNAPIN, SCAP, LPIN1, PAXBP1, OTUD3, MAP3K12, ATF4, EGFR, ANAPC16, RND3, GPSM2, GEMIN6, SDC3, FHIP2A, AASDHPPT, SETD2, RALY, BICD2, MTIF2, ACOX1, HM13, C6orf62, MEX3C, PDGFA, DTWD1, CEP44, ATP5PF, LZIC, UQCC1, ZMAT3, CFAP210, CRABP1, TMEM181, OSBPL9, GMCL1, FBRSL1, RBL1, CADM1, BIRC6, ZBTB48, ADCY9, DIMT1, TSKU, RNF10, UBXN4, IPO11, BASP1, CRYZL1, AOC3, LSM4, SPTBN1, PPM1A, DDX52, TMEM65, VPS13D, DDX56, SLC9A6, MBD1, METAP2, OLFML2B, RUFY2, TMTC4, CHFR, NR4A3, ZNF652, MED20, TPX2, DDX50, STAG1, PLEC, AGK, COPS2, LZTFL1, SMAD3, MTMR1, P2RX4, PPP2CA, NUP155, GNS, ARHGAP23, GNAQ, FUS, FAM78A, CTU2, SLC1A4, PRELID2, AP1AR, ADAMTS9, MBNL3, AHNAK2, JAK2, GPBP1L1, PNMT, TEX15, TM9SF3, TNRC6C, PPP1CA, HECTD3, SDHA, ZDHHC24, SMG7, PRSS33, FN1, DSTYK, TMEM184B, TTLL1, ZMYND11, SPTY2D1, H4C7, DDX17, SERINC5, CTDNEP1, LAMC1, FAM187B, DTX4, SCAPER, PTGFRN, PALMD, FAM174B, BCORL1, TENM3, COX20, CLIP1, ARHGAP5, PBLD, MARK3, GATD1, JAML, AMMECR1, CYP7B1, DROSHA, MAP3K6, TGFBR2, USP46, NEK6, DYNC1LI1, SH3KBP1, NDUFB2, MPG, CARS1, SDHAF4, PLEKHH3, MRPL14, ZNF575, SIN3B, ADAMTS5, GAS2L3, ST3GAL3, ANXA4, RALGAPB, TRA2A, H6PD, TNXB, CCKBR, TXNRD3, C1orf21, PDGFRB, ARFIP1, PDAP1, SGSH, ALG5, PPIL2, UBE2T, UBE2V1, POMT1, ZFHX4, CCDC122, FRMD7, MAFK, WRNIP1, ZKSCAN5, DYNLT2, MFSD12, SLBP, CDIPT, BLTP2, CMIP, DGCR8, VARS2, HNRNPM, GGA3, ARRB2, CLSTN1, ANKS1A, NAV2, PPP1CB, HMGN3, VPS29, AHCYL1, NRM, ZYG11B, MEGF9, TBX3, IKZF4, NARS1, ETHE1, CDSN, AGPAT2, TRIM36, COL4A2, LPCAT1, RELN, XRCC1, THUMPD3, SLC37A2, XPNPEP1, OSBPL5, SLC33A1, PPP1R11, FUNDC1, ENDOD1, MYG1, SNRPE, AVPI1, USP13, BZW1, RIMKLA, GLYCTK, SNX15, OLFML2A, PRSS12, AKNA, CHST7, ZC3H6, GDF10, NUP85, RICTOR, AARS1, IMMP2L, SLC35B4, MAML3, CMC1, PREB, TRPM7, CIAO2A, PCYT2, EI24, TNIP1, DIP2A, SV2C, LAMTOR1, TM7SF3, NGFR, XRCC4, FBXL4, PEX16, AACS, SNX11, FBXL6, EIF5B, SIRAL2, ZNF710, TESK2, KLHL36, ERAP1, USP40, ZNF692, SPRING1, PPIB, CYP2R1, TMEM88, ACTR1B, PLPBP, MKI67, KLC3, GRSF1, ANKRD28, MAP2K3, IQGAP1, NR1H2, MTDH, CWC27, CBR4, SKI, ST7, TNN, FBXO45, TPRKB, SSR1, PLEKHO1, LMF1, MDM4, VPS33B, SEC11C, SLC4A7, CIDEA, UROS, CDC27, PHC3, POU3F3, SAMTOR, PLCD3, FSCN3, BFAR, MTX3, RECQL4, DNAJC1, PCYT1A, CDC42EP4, ZNF462, GNB4, METAP1, NCOA2, UBFD1, IL16, HCRT, GNL3, SLC35E3, AP2A2, CTNND1, DNTTIP1, MTCP1, B3GNT9, ANAPC4, KCTD3, PCBP2, EIF3D, TIGD5, ZCCHC2, HDAC2, RAB43, B4GALT4, TMEM209, PLIN4, ALG9, SLC25A36, SBF1, USP28, SNAPC3, TFDP2, DLG1, ZNFX1, UNK, PCYOX1L, ACER3, GSR, SPTB
Column: mmc5.xlsx-T4-Unnamed_13
Caption: for activating mutations in expressed devil orthologous genes of the involved pathways (Figures S1G–S1I; **Table S4**)  Table S4. Variant Calling Analysis, Related to Figure 1

Paper: PMC6335503 (part 3 of 4)
